Paper: PMC12893177
Source: Rummagene, which extracts columns of genes from supplementary tables. Genes are given as human symbols even where the study used another organism, and not in the table's order.

Column: ZEPT_A_2619389_SM9554.xlsx-Sheet1-Supplementary_tableS1_WGCNA_Module_Membership_Gene_List
Genes (162): PIM1, TPGS2, EPB42, UBE2O, MYL4, FBXO7, GSPT1, KLC3, KLF1, RNF213, PHLDB1, ADRA2C, RNF11, NPRL3, MIMS2, TSPAN5, SLC14A1, GMPR, GUCD1, PRR5, FIS1, OSBP2, TRIM58, SHARPIN, MKRN1, SLC1A5, MED25, TMEM86B, RNF123, ANKRD9, GRINA, RGS10, PSMF1, YBX1, RTF1, GATA1, FIBCD1, GLRX5, BNIP3L, SIAH2, HPS1, PNPLA2, GYPB, GUK1, TMCC2, DENND6B, ST6GALNAC4, RPIA, BDKRB1, ODC1, GFUS, SLC25A39, HAGH, HBQ1, ZMAT2, TRIM10, GPA33, ADIPOR1, TMOD1, CARM1, MBNL3, RBM38, NR1D1, IFIT1B, CA1, KEL, SLC7A5, NME4, PHOSPHO1, BBOF1, TGM2, SLC6A8, RNF10, C9orf78, SMOX, GPR146, CNPPD1, ALAS2, EIF2AK1, MEGF10, BSG, TESC, RAB3IL1, PTMS, FECH, SIPA1L3, DPM2, TNS1, PLEK2, KRT1, UBB, FKBP8, BCL2L1, ITLN1, SESN3, SLC38A5, TPM1, SLC25A37, MAF1, SEMA6B, C8orf34, CDC34, HBD, NFIX, OR2W3, SNCA, NINJ2, SPRYD3, DPYSL5, NOL10, TRAK2, MCOLN1, FAXDC2, HDGF, PITHD1, VWCE, ACKR1, HEMGN, GPX1, COL8A2, DNAJA4, DMTN, LYL1, FCGR3A, TENT5C, PDZK1IP1, GYPC, GYPE, MAP2K3, YBX3, SH2D5, XPO7, MUC6, FZD7, ATXN10, SELENBP1, TMEM158, BABAM1, CHPT1, TANGO2, XK, PTK6, ACP4, SERF2, ACTRT1, HBM, NCAM1, SLC4A1, RUNDC3A, MPP1, FOXO4, VCF1, IGF2BP2, E2F2, ASCC2, BPGM, SRRD, RIOK3, PRDX2, RAD23A, SLC30A3, RAB2B

Column: ZEPT_A_2619389_SM9554.xlsx-Sheet1-Unnamed_1
Genes (81): EIF3E, RPL30, HINT1, UQCRQ, CD3D, RPL12, DBI, RPS13, RPSA, EIF4A2, GIMAP5, RPL4, C12orf57, HSPA8, TEX30, HSP90AA1, CD48, SNRPD2, RPL5, COXFA4, CD2, RPS18, MCUB, RPS3, RPS29, RPL17, COX7A2, TMCO1, RPS25, RPS17, COMMD6, RPL26, TRAM1, RPL39, RPL11, TOMM7, RPS6, RPS5, KLRB1, RPL27, GIMAP7, RPL21, RPL31, RPS14, RBX1, RPS20, RPL9, EEF1A1, CD52, ITM2A, RPL10A, VAMP8, RPS3A, H4C3, RPL24, UQCRH, RPL41, ATP5PO, RPS24, RPL36, RPL23, FAU, RPL13A, RWDD1, NDUFB2, SNRPG, RPL35A, RPL35, COX7C, RPS27A, RPS27, TPT1, RPL15, PFDN5, PSMA6, RPL22, RPS15A, RPS4X, SOD1, RPLP0, BCL11B

Column: ZEPT_A_2619389_SM9554.xlsx-Sheet1-Unnamed_2
Genes (1912): BLM, VPS16, COMMD2, NLRP2, PRSS53, MAP3K6, BBLN, ATP8B4, CAPN2, SPTBN4, PILRB, COA7, SFMBT2, ZNF431, ZNF26, DHX35, SORD, GNPDA1, CEP41, NAT14, TUG1, FBXW7, TTC21A, EFHC2, IKZF4, PFKM, UHMK1, DCBLD1, DNASE2, SNX19, SPATA20, PLGLB1, TRAPPC1, OAS1, PEX1, VPS53, NCAPD2, NSRP1, TMEM107, RECQL5, MED4, ZNF784, THUMPD2, IFI44, ATP5MK, OSGIN1, RC3H2, PBX4, WTIP, FCRLB, ARFGAP2, CACTIN, LENG8, TCN2, SLC22A5, TAC3, RAB40B, OTULINL, ZFP42, ZNF276, NR2F6, PLEC, GPR84, CD1D, ARHGAP32, COPB2, MCUR1, WDR73, NT5E, STEAP3, STIM2, IQGAP2, GLRX2, ULK3, UQCR11, SETD4, SLC46A3, HOXD12, MAPK8IP1, TRIM38, NDUFAF5, C21orf91, C1QTNF6, SLC61A1, CDHR2, HIVEP2, RCE1, MCFD2, TBC1D24, ANKDD1A, MVD, VKORC1, KBTBD8, SLC25A29, PSMA1, CCDC137, RTL5, PHETA1, PKP4, TJP2, GIT1, BTN3A1, GSTM4, ZNF320, DYNC2I1, FBLN7, HSDL1, ECPAS, VMA12, QPRT, WSB2, MIGA2, FST, USP6NL, PAFAH1B1, YIPF2, CLASP2, STAP2, SCD, UTP25, SMAD7, MRPL49, FOSB, ARFRP1, ABCF3, INTS12, ANKRD37, RGPD1, HBA2, CAMK2D, CDH23, C9orf40, SLX9, ALG1, PRC1, DLGAP4, TCF25, PTS, RHOA, CALHM6, GCNT2, MAZ, NUBP2, WDR97, TOX4, WDR86, NAA16, GFPT1, GEMIN5, KIF6, ATP6V1E2, SART3, TMEM60, XKR6, FAM156A, ZNF224, OAS3, NUDT3, SLC39A4, RASGRP2, ALKBH1, KLF13, LSM12, CCDC77, LY6G5C, KMT5A, VIRMA, PRRT3, SASH3, CLIC2, AGPAT4, MYO18A, RALGPS1, TLR9, PAQR7, SCAPER, TUBA3D, TSC1, ACIN1, NFXL1, C1GALT1, ALOX15, ZNF503, MAPK8IP3, UCK1, NAA35, TRIM49, AP4S1, ADCY7, ZNF672, NT5C3B, RIMS3, ANKAR, TOR2A, FAM78A, TSFM, NUB1, RELL2, FMO4, RUBCN, LAIR2, B3GAT1, SLC37A1, ATL3, SDC1, RGL1, RTL10, NIT2, NSF, RPP38, KLRC3, RBM39, EPB41L2, ENC1, STAR, FKBP5, ZNF140, COX6B1, TRMO, FUNDC1, CORO2A, TERF1, SLC20A2, PRKCE, ZNF12, CDK2, CENPL, CALML4, CD1A, NUSAP1, KRT73, CTSF, PRRT2, RELB, ERVW-1, IBA57, PARN, MDM4, TRIM52, DTNBP1, ATRX, TMEM248, SLC25A25, MAFA, PRR7, WNT16, PTTG2, SLC29A1, HOXB1, IQCN, CCDC136, SFI1, SIN3B, TIMP1, POMGNT2, BACE2, HP, SERPINE2, TRA2A, DEFA4, NMRAL1, ABCB6, NOL12, AUH, RABL2A, POFUT1, MGST2, DCUN1D2, ISCA2, DHRS1, NRAS, IKZF3, DDX6, INPP5B, HADHB, LGALS3BP, ZNF235, RPP25L, SNAPC5, CFL1, PNO1, DTD1, PRKAG1, LSM14B, POC1A, MUS81, PRR16, HNRNPL, SNTA1, LACTB, HOXC6, PSMD2, CHCHD1, CLIP4, ZNF45, ACAD10, ROBO3, PHF1, TXNL1, SRF, BCL9, CRYBB2, ADCK5, PPIG, TBP, ZNF239, USP39, PUS7, SLC7A6OS, TBCC, RTP4, KIAA1143, KCTD9, CDK20, PIK3R4, CNGB1, KSR2, KCNN4, NDUFV3, ZNF699, FSTL3, GINM1, PTPN18, RSRC1, TUBB6, PTPN23, DNAL4, DPYSL4, RBKS, ERAP2, PTPN7, ENG, DIP2A, PEDS1, STAB1, LAPTM4A, TSLIG2, CLEC4F, IPO8, COPG2, MICA, CFDP1, CDK7, NIPSNAP3A, KTI12, LTC4S, RORC, TAB3, NOLC1, APH1A, ZNF410, ZNF439, EXOSC4, CACYBP, VAMP1, CEACAM6, CPNE5, HERC5, RHOBTB3, IFIT5, TCHP, PSMD12, TBL2, LYG1, IL12RB1, ATF7IP, TM7SF3, C14orf93, UBE2D2, ARHGAP10, ASB11, MPND, ANKRD28, CDCA7, ISYNA1, YWHAB, NFYB, TERF2IP, L1CAM, PRPF6, SATB1, IGFBP7, SMARCC1, ACOT7, TNFRSF14, CTSE, LIMD2, PSD3, BBS1, NMRK1, GTF3C5, NUCKS1, PDSS1, FIZ1, R3HDM1, UBFD1, DTWD1, TRMT10C, ARL3, GLB1L, PTRH2, ZP3, HOMER3, FTSJ3, TTC16, SIMC1, ALS2, HEG1, REEP6, SLC25A35, DEFA3, CEACAM8, OGG1, ACP2, ORMDL2, SH3YL1, MICALL1, ZFP91, FLNA, TIMM17B, COL6A2, ZCWPW1, SGSM1, RABGEF1, SFT2D3, DYNLT5, SMC1A, C22orf23, DALRD3, JSRP1, TIMM10, KCTD15, MYOM1, GOSR1, CAPN1, KAT7, DUSP2, AP3S2, GATAD1, CLCN3, NKIRAS2, CERS4, RNASE4, SQSTM1, APPL1, ANKRD20A1, CBR1, IKBKB, ARMCX3, ASH2L, ABHD8, PDE8A, IREB2, PRSS33, CNOT6L, SYMPK, IDE, CYB5D1, IFT54, GTF2H1, FAM219B, SLC25A11, AHCYL1, WFS1, PPP6R2, EPN2, CD24, ABCB9, CES1, DUSP16, CAND2, FANCD2, NFATC3, ZNF250, ZNF691, POMZP3, DNAJC7, SLX4, GTF2H3, ZNF565, EHMT2, MTERF1, MDGA1, H2BC9, EFNB1, CEP170, ZNF169, EBP, TMEM39A, ZNF446, KCTD5, KCNQ3, MICB, IFT46, SIRAL2, CAVIN3, ZNF512B, MAD2L1BP, WDR41, MCAT, PWWP2A, GNA11, ASIC3, HUWE1, USP21, FBXO32, MXRA7, CACNA2D4, MT2A, VIPAS39, C19orf44, SNAP25, YIF1B, MMP28, LEAP2, CRNN, NRM, HSPA5, PSMD11, CCDC69, SULT2B1, EEF1AKMT3, BLCAP, USP26, HOXC11, ZBTB47, TAF10, PIP5K1B, PITX2, SYNJ2, IFITM1, BUD31, TINF2, DHRS9, LMF2, PI15, ZDHHC24, PCSK5, GSG1L, RER1, PTPN9, FAM89A, SLC38A9, SAYSD1, CPNE1, ATP2B1, KIAA0930, PARP11, TPP2, KLF2, CNNM4, XXYLT1, CHST13, ANKH, ZBTB32, AKAP8, GLT8D1, GPT2, LAMP5, RSAD2, TOB2, SOS1, BEGAIN, DLST, RPS26, PIAS2, GNL3L, ARL17A, CSTF2T, UBE2V1, GCC2, ISG15, CAPN3, CHN2, VPS13D, ZNF616, AP3B1, MBD2, SPATC1L, TIMM29, ZNF443, CLASRP, C16orf86, PTOV1, TRIB3, SMPD3, ZNF317, MAP4, TMEM273, DUSP10, MYL5, PUDP, MTR, MMAB, ANKRD50, ADIPOR2, ACTA2, NUDT22, ABCC4, GINS3, SCO2, PALS1, TXLNG, PSMD5, CATSPER1, PHKB, PER2, BGLAP, SPG7, GPATCH3, IGFLR1, PEX26, S100A1, SMARCC2, MID2, CLEC11A, WDR55, ATXN3, TTI1, TIGAR, SLC4A1AP, C22orf15, REPS1, PUSL1, C8orf58, H1-0, ING4, TAF15, ZFPM1, MPHOSPH8, TIGD2, SNX8, CRIM1, GCNT1, TPRKB, RBMX2, MEMO1, RAB28, SLC4A8, SLC30A1, GSTM3, TRAK1, EGR1, ZNF426, UBTD2, GPBP1L1, PLCL2, FIP1L1, TKTL1, TRDMT1, SURF1, MTMR2, TCP11L1, CTSK, HLCS, THAP6, ZBTB45, SLC27A3, ZNF292, PIN4, WDR27, NAGLU, NDUFAF1, ACTMAP, DENND2B, PLPP1, GORASP1, TRAPPC3, BSCL2, HDAC10, HOXA6, TBC1D2B, TMPO, JCHAIN, ATG12, BLTP2, KCTD20, VSTM1, DDB2, MAP3K14, STX1A, CPSF2, FOXC2, PKD2, ATXN2L, FBXW11, PTK2, ZNHIT1, SMIM12, VRK1, PRORP, CDK13, PREP, ABTB3, CDKAL1, SNAPIN, SEPHS2, TRMT10B, MAP6D1, ECE2, MGME1, TOMM40L, TES, SDK2, UGCG, RWDD2B, LRRC26, RMI2, OR2AG1, MTHFSD, MR1, PDGFRB, CAPN12, PHC3, ZKSCAN4, NMB, POLE, DHRS3, XAF1, GABPB2, TXNL4B, LRCH3, BATF, IFI6, PLEKHN1, CDK9, CYB561D2, DDA1, ELMO3, TAGLN, CERS5, ATRN, ZSCAN21, CHST1, EDNRB, TRIM37, SUPV3L1, MPO, SH3TC1, CCDC47, SLC15A2, CAPN10, CLIP2, MC1R, ANAPC2, SIRT4, SRSF11, STOML1, GSTZ1, DYRK1B, GALNT6, FLYWCH2, KYAT1, ZNF182, CD226, ZNF644, MTMR12, C1QB, CCDC174, NAPRT, C22orf39, C19orf25, GPATCH1, ZCCHC14, FBXO22, KCTD21, CEP192, IRAK2, APP, SELENOI, ZBTB43, DHX58, EXOC4, DNAH1, PDXK, LMAN2L, STRIP1, C5orf22, KIF13B, NMNAT3, MX1, HDAC3, DHX38, PREB, ATG2B, ZNF550, CELF6, DDX31, UBE2Z, TTC1, METTL25B, CPTP, VPS25, PDCL, AZU1, HADHA, METTL9, ARRDC4, KCTD18, TCTN1, USP33, GM2A, COG7, ABHD17C, DDX54, TAMALIN, ZNF513, TMOD4, HES6, EMC8, RPL3L, KLHL27, DUSP23, SLU7, RPS6KC1, COA4, FBXO3, PDIA5, CFD, KCNMB3, TMEM176B, ZFP14, COG8, FOLR2, C2CD2L, RAPSN, DNAJC17, SH2D2A, COG4, MAP4K2, CD38, PITPNC1, SHLD2, SUMF1, ADRB2, LTF, ACBD6, CCR3, TRIO, LTO1, AFAP1L2, SAMHD1, TARS2, TTC32, DRD4, RABGAP1L, WDR48, RNASE3, GINS2, CCNYL1, PPP1R16A, PINX1, ZKSCAN5, P3H1, LENG1, RALGPS2, EIF4E2, SERPINB8, ZNF219, POLR1B, PTPN1, DIP2C, CKAP2, THEM4, WNK1, PNKD, ERMAP, RNF216, ATP1B1, CEP85L, MTHFD1L, CENPW, EVA1C, AP2B1, HELZ, FAS, PIGG, QSER1, UBAC2, PTDSS2, SYNE2, MAN2C1, HUS1B, GNPTG, ICOSLG, RHBDD3, JADE3, NDN, MERTK, MPI, ZNF805, PPP2R5D, TSR3, TCFL5, DCUN1D3, LIN52, TYMS, XYLT1, CEBPE, TMCO4, KCNH3, PDPR, PDE6D, C1orf216, TNFRSF6B, POLR2J, ALDH8A1, TAS2R10, VPS35L, IFT27, KRT72, CEP152, VKORC1L1, RRAGA, HOOK3, GALNT10, ZNF331, STK38, CYSLTR1, MVK, CLDN23, OAZ1, KCNK12, KLRC1, ZNF564, PGBD4, ALAD, WDR5B, DCP1A, TRIM41, TNK2, SLITRK4, RAB8A, SERINC5, KLHL18, TBC1D23, NUFIP2, ARSB, ZNF251, SDCCAG8, ZNF526, EBPL, TBX19, MSANTD3, SMAD2, SIGLEC6, CTBP1, PRR3, ZC3H8, NFRKB, BTN2A2, SLC35E2B, KNTC1, DTNB, PDGFD, ACAD8, MAGED4B, YTHDC1, ZBED4, TICAM2, TMEM165, KEAP1, NIT1, VAMP2, RAB6B, PLEKHA2, PNMA3, FASTKD5, TRAF3IP2, NDUFS1, GNAT1, TFG, PCBP4, EPSTI1, NUDT18, PIGV, NRBP2, PYGB, DPH7, GOLGB1, REL, INVS, M1AP, CMTM7, DNAI2, NFKBID, CCL3, LLGL2, PAPSS1, CD300LF, KCTD10, CASD1, CMBL, PEX13, NHLRC2, ZNF264, FLYWCH1, UCP3, ZNF668, VPS37D, BDH1, BRD1, ZSWIM1, RNF181, ADAM9, C4BPA, SMPD2, TATDN2, LSM10, RPS6KA2, PDP2, LRIG2, SHMT1, SC5D, UHRF2, PHAF1, INPP1, TNFAIP3, SLC2A5, LRRC8D, SLAMF7, CHURC1, CCL3L3, GSTM1, ZNF558, IVD, ABCD4, PRR11, FBXO34, ALDH4A1, ZNF136, FCER1G, PTPRA, SCGB3A1, NEMF, ZNF34, NT5C3A, EEF2KMT, P2RX7, NAA50, CHN1, TMED4, AAMDC, EHMT1, PIAS3, PARP6, CHMP6, NIPA1, ZNF174, NCAPH2, ZFAND2A, AIG1, PECR, HEBP1, GCLM, ACD, LAPTM4B, PDE6B, EPB41L5, ZNF609, TBC1D10A, TKFC, WDR44, CAPN7, AFAP1, DAG1, CACNG6, SCML4, ADM2, THBS3, IGLL1, HMG20A, SDHC, TMEM175, SCARB1, CCL4L1, NUTF2, PSME1, SNX29, NBPF14, LZTS2, PABPC3, VPS33A, RPL29, ATP6V1G2, NR1H3, SFTPD, CDK18, CNOT9, GOLPH3L, SLC24A4, C1orf162, PLD2, SHPRH, MCCC2, ATP9B, VIPR1, DHX33, NFIA, UBE2I, R3HCC1L, SEC16A, UBE2J1, DHDDS, NEK3, BAIAP2L2, ABCC1, HLA-DQB1, CBX2, HBB, SSR3, SSNA1, GOLGA1, CCNL2, GNB1L, SLC8B1, ABHD18, LDLR, IRF6, ABI2, TFF3, CCNH, TTF2, KLHL7, VPS4A, TMEM94, CIMIP4, PTCH1, XRCC1, DDIAS, PPP1R14A, RAP1GDS1, FDPS, REV3L, IFNA8, ADNP2, CCDC43, FGFR1OP2, HOXC4, DNAJC11, PLEKHA3, MIEN1, CNOT10, WDR25, COG5, BRWD1, P3H4, GSTM2, IK, SYNGR1, FTH1, POLM, SIRT2, AQR, JUN, NLRC5, PNMA1, COPRS, ZNF362, SPOP, POLD3, PRKAR2A, CRTC1, CSTB, RB1, TBCCD1, AAAS, ZNF432, MYO19, IL5RA, OR11L1, DDX17, NFATC1, GOPC, INTS4, PEX5, NELFA, JADE1, PACSIN1, ATP2B4, PSEN2, SLC7A9, NUCB1, SFXN2, NCOA3, BORCS6, HOXD13, BAX, PEX19, RETN, GANAB, PHYKPL, SP140, CYP4F22, DAGLB, GINS4, NXPE3, TMEM9, RFWD3, WDR53, VMO1, HEATR3, CTR9, C5orf24, ASXL2, RABEPK, ZNF618, DCP1B, ATP13A1, ZCCHC3, NECTIN2, TXK, FBXO41, TRABD, HLA-DRB4, DELE1, VPS72, AP1B1, BAG4, UCK2, HVCN1, NRG1, PPARGC1B, SLC25A14, RPH3A, H4C12, DUSP14, ZNF75A, STEEP1, MVB12B, SGTA, LYPD2, MARCO, NCKAP1L, CSNK1G1, TNFRSF18, CCDC15, C5, TXNDC11, UBA7, CIRBP, DBR1, MTIF3, TMEM141, FOXP1, BEX5, IRF5, SLC39A13, SNAP29, ILRUN, TTLL5, TYW2, HEMK1, PSMD1, TRADD, NSMCE2, KCNAB3, IGFL3, KLHL26, MB21D2, COLQ, ELK1, REEP4, SLC38A12, IPO4, ACOT8, TRAPPC6B, SPHK1, KCTD12, ZNF626, SLC25A12, ZNF134, TMEM268, FCGR2B, TATDN1, IL2RG, SASH1, ARFGAP1, ANAPC7, ANG, MBIP, TP53BP2, GPR19, SLC4A2, PAG1, CCDC88A, TTLL12, TWIST1, SMU1, SNIP1, FOXRED2, ZNF37A, KCTD7, LARS2, MAP3K20, CCL23, PBRM1, RIOX2, FAM217B, NDUFAF7, TTC7A, GADD45G, BRCC3, ZNF775, GTPBP2, NSUN4, PMS2, SLC38A11, HKDC1, FADS1, CYB5D2, LIPE, MRPS18A, MUC20, ZKSCAN3, FOLR3, TUSC2, FASTKD2, PLCD1, ACTN2, DGKQ, PLEKHO1, FLVCR2, LNX2, RBBP5, CDK5RAP3, TACSTD2, NDFIP2, SLC26A2, PABIR1, SOX4, ZMAT3, PPP1R12C, GTF3C1, CAT, DECR2, IRAK1BP1, RPUSD1, MRE11, BAIAP2, MCM2, IL3RA, ACAD9, MAGED2, FUCA2, ZNF821, PKLR, NTPCR, POLA2, MECP2, RARS2, PSMD13, RBM28, DCTN3, IFT57, TENT4B, ZKSCAN1, HSD17B4, SCML1, GTSF1, ATF2, PRDM2, ALKBH4, BATF3, ENSA, DDIT4, MAPKAP1, TRAF3, ZNF335, ELOVL4, SNW1, LACTB2, AGO3, WDSUB1, CLDN15, FGD2, ABCD3, PDCD6, DNMT3A, ARCN1, TMED1, DAAM1, ARHGAP15, C11orf24, LIMS2, HSF1, DVL2, TWSG1, NT5DC2, NDST2, APOO, INTS2, SLC25A22, CCT5, HSPA1B, ZNF622, RFX4, EDARADD, EVI5L, ADAM15, IFNA10, GAB3, SFSWAP, PRKAG2, TP53I3, UBE2Q1, IER5L, CCDC191, SURF2, TUBB2A, ABCA5, RPL39L, SEMA4G, YBEY, ZNF701, PKM, PIP4P1, CIAO3, STARD5, PCBD2, AXIN1, LAMC1, ALG11, SLC25A16, MTCL2, ENOX2, HLA-DRB1, DYNLRB1, ZDHHC13, OLR1, CHD6, NEXN, POLR3K, SCRN2, CDC20, MT1A, APBA3, GSTT1, TAF1L, DTX1, TMEM80, FDFT1, TTN, ZNF154, VCF2, IRF4, NUP188, UFD1, TARDBP, ERAP1, UBTF, SMPD1, SH3KBP1, GALM, PPME1, IRF2BP1, ZBTB3, FCF1, CCDC57, TTF1, BAG5, PAK4, ABHD12, DNAJC14, TNIP2, LYPLA1, CDCA5, SPIN1, TMEM176A, NAPB, ZSCAN26, BRPF1, DCLK1, ST7, MMUT, DIDO1, ZNF566, SWSAP1, UBE2L3, SLC10A7, EDC3, POLA1, TXNDC15, C1orf115, HACE1, NEK6, ANKRD13C, NCAPD3, ABCA2, CLN8, MFSD12, RNPEPL1, CTIF, NCR3LG1, RBM15B, BCL2L2, WEE1, RIN1, SCN3A, PRDM4, CACNA1B, CDK5RAP2, NKX3-1, PLEKHF2, DNAJC13, WBP1, WDR45B, C17orf58, GLMP, IFIH1, GLYCTK, BBS9, SPRING1, MYOM2, SLC26A6, PLA2G4C, CCDC24, TRIM14, HEXIM2, GYS1, STX4, PTGDR2, CC2D1A, LCN2, KLHL28, SYNE3, NSG2, SPPL2B, TLCD3A, CD1C, JUND, DCAF1, SPTY2D1, KGD4, CLEC16A, MUSK, LANCL2, COQ3, PPP2R5C, CHRAC1, ETFDH, PITPNM1, BTK, NCBP3, PTGIR, LRRC45, ALDOC, ZNF576, MMACHC, HNRNPF, UAP1L1, KANK1, CRYL1, PRIMPOL, POLDIP2, OLFM4, CSNK2A1, PXMP2, POGZ, GLI4, FICD, ITIH4, MACO1, ANKRD35, ZSWIM3, VASH1, ETV3, LMBR1L, TPGS1, ATP6V1E1, HMBOX1, TBC1D13, TK1, HPS3, CEACAM21, MAPK7, NR1D2, IFI35, POMC, EDN1, ZNF543, PWWP2B, WARS1, UBQLNL, JOSD2, HES4, SF3B2, ARNT, CASP7, ZC3H14, UHRF1, RREB1, ZNF563, CCDC97, HCCS, RCAN1, PARP14, KPNA2, PORCN, CEP104, SART1, PMM2, ZNF517, SERPINB9, ATOX1, CSMD1, UBE3B, CHKB, ANAPC11, RMND5B, MSH3, PSPC1, DAXX, IRAK1, STRC, SYTL1, PSMD3, TXNL4A, YEATS2, GALNT12, SLC45A3, RINT1, BAGE, LYSMD2, CSGALNACT1, ITCH, NFE2L3, DSC1, INTS11, GNGT2, XRCC3, SUSD1, PTP4A1, CA11, MLLT11, TRAPPC2, CIAPIN1, RBM3, ZNF706, YAF2, KDELR2, GNG8, CLN6, MDFIC, CCDC89, CLEC2B, SESTD1, SERPINH1, FBN2, DHX57, PDIA4, ZNF2, BIRC6, PLEKHJ1, JUP, TAF1, TXNDC5, KLF10, RPL37, ZNF227, ITPR2, WASHC2C, CLEC12A, ANKRD27, TGFB3, C17orf75, ZHX2, AHDC1, HP1BP3, IKZF1, IPO13, CDK12, CYREN, ERBIN, LGALS9, SURF4, WDR83, ZNF135, TGIF1, ADAT3, GPR162, CEP83, SPC24, ATN1, ERLIN2, FZR1, DOHH, C6orf136, SSBP2, RNF25, FOCAD, RNF8, CTC1, ZNF580, PEX6, LRRC8A, MS4A1, FUBP1, TTC9C, GNRH1, KIAA0753, ANKRD54, THRAP3, VPS11, RBBP6, POFUT2, AURKB, RETSAT, ARHGEF10, ZNF614, COG1, PHC1, SMG8, BRI3BP, PRMT2, SALL2, SMYD3, SLC46A2, PDK4, C16orf54, MED9, FANCE, INSIG1, AEBP2, C1orf159, RPL10L, NKAPD1, OVGP1, ST14, TSLIG3C, RPS19BP1, CAVIN4, CAPG, SDHB, CRNKL1, QTRT1, TMEM192, ABCC10, CELSR1, TMEM131, ZIK1, TAPT1, STAM, GALE, PHF20, DNAJC4, PALB2, PPIA, KCNMB1, JMJD6, NOCT, MFSD8, TCEANC2, ZNF414, SLC25A45, ZNF664, DENND4A, PPP2R3B, HNRNPA3, MTERF4, WDR91, CIMAP3, CPT1A, DIAPH1, MCM4, NPHP4, KANSL1, PARD6A, ZNRD2, TAF5, VTA1, KHDRBS3, GPER1, HMGCL, U2AF2, ARHGAP11A, TIPRL, HLA-DRB5, CACNA2D2, IFNLR1, MPP7, TPR, SEMG1, HERC1, OLIG1, MT1E, TRIM24, MEA1, TEAD2, ARMC8, CNOT4, LZIC, CEP85, MRM2, NAT1, CMTM4, STAT5A, RIPOR1, FXYD6, PEF1, DERL2, CACNB3, ZNF574, CR2, PDIA6, ZFYVE21, CCDC146, FAM50B, FBXO8, IL16, OCRL, MCHR2, AP1M1, SPINT2, PAM, MRGBP, FOXRED1, RPS4Y2, IFI44L, CTSG, STX16, GLUD2, DEPDC5, ZDHHC11, GCNA, TAOK1, PER3, RABGGTA, SMTN, SPIRE1, GPHN, EIF2S2, CDCA7L, BUD13, PPFIBP2, BTN3A2, MRPL30, SNX1, LIN54, CEP250, TMEM51, COX19, COA6, TRMU, ZNF211, NFKBIZ, S100Z, AP1S1, DARS2, EIF5A2, TMEM38B, TNRC6B, NANS, ZNF791, CCNF, DIPK1A, ZBTB18, PXMP4, LRRC56, MVB12A, TEX261, SLC25A13, YWHAE, SOX13, CACFD1, SNTB1, H6PD, MAFB, CRAMP1, FUS, SF1, UBAP2, BAK1, SLC29A3, ZNF763, ABHD6, CHD3, ZMYM5, SLX1A, MPLKIP, GTF2I, SCLY, FABP7, CDIP1, DLEC1, CCM2, MRPS34, KCNK7, SNAPC4, LRRFIP1, C14orf132, DDX11, RAB4A, CCNT1, HOOK2, UBE2E3, SCNN1A, ACOT4, DDX28, ADORA2A, MOCS1, CSTPP1, BSDC1, CENPM, PPIP5K1, ZNG1E, TRIP11, TLE1, GPR155, DRC7, PSMG3, DDX42

Column: ZEPT_A_2619389_SM9554.xlsx-Sheet1-Unnamed_3
Genes (261): CDA, DHRS9, TRIB1, SEC14L1, NCF4, TPST1, SELL, MANSC1, DGAT2, VMP1, PGD, IL1R2, SLC35E3, VSIR, CFLAR, USP10, KCNJ2, IGF2R, ZNF746, TSC22D3, DUSP1, SLC16A3, SRGN, SLC11A1, CDK5R1, CXCL16, DAAM2, LRP10, TBC1D14, BIN1, PILRA, PLAUR, TNFRSF1A, MAN2A2, SLC19A1, ADGRG3, TLE3, CABIN1, TLR2, FLT3LG, PREX1, LTB4R, PLXNC1, BEST1, CUEDC1, BASP1, DYSF, PFKFB4, ZBTB16, MSRB1, LRG1, ADORA3, TMEM121B, VNN2, CDC25B, MAP1LC3A, ATG16L2, PADI4, MYO1F, ITPK1, UBN1, FFAR2, LRRC25, PELI1, SIRPA, MBOAT7, NAMPT, ID3, CMTM2, MKNK1, HSPA6, PIM2, PPP1R15A, SSH2, ITGAM, ASPRV1, STK17B, SDCBP, ECHDC3, ANPEP, CSF3R, SLC43A2, CMTM6, BCL6, REPS2, NFKBIA, TSEN34, TREML2, FCGR2A, HYCC2, LRRK2, LTB, CPD, TLR4, HLX, SOCS1, IGSF6, EXTL3, ROPN1L, H2AC6, PCED1B, C5AR1, MIF, ITGB7, AQP9, NADK, UPF1, CEACAM4, PLOD1, CXCR4, ICAM3, RNF149, KIAA0513, FRAT2, MNDA, TLE5, CD55, SH3GLB1, E2F3, SEMA4A, IL13RA1, MX2, NSFL1C, EVL, NUDT16, FLOT1, MCL1, FPR2, HAL, F5, PCNX1, DENND3, MEGF9, QPCT, LILRA2, PACSIN2, TMEM91, CEACAM3, ZNF467, RNF144B, STX3, CCND3, CREB5, RESF1, NFIL3, IFITM2, PISD, DPEP3, GPER1, CRISPLD2, PRKDC, GCA, PLPPR2, S100A11, IRS2, MMP25, TMEM154, ADAM19, XPO6, MCTP2, PHC2, CD163, ALOX5AP, LAMP2, TMEM140, CELF2, BAZ2B, SHKBP1, MBD6, IL17RA, SLA, CEBPD, IFNGR1, PTEN, APOBR, REM2, NUMB, DPEP2, PGLYRP1, ABHD5, CYP4F3, NPL, RYBP, ARG1, FOXC1, KCNJ15, APMAP, IMPA2, IL18R1, MYBPC3, CLEC4E, PEA15, IRAK3, ALPK1, GK, PANX2, TRIM25, INKA2, SPI1, FAM53C, CD6, KLHL8, RALB, ZDHHC18, DOCK5, ATP6V1A, H2AC20, DDIT4, IRF2BPL, SLC9A8, SLC45A4, B4GALT5, NCF1, SMAP2, RNF24, CA4, NDST1, ACSL1, WDR54, PTAFR, MGAM, ALOX5, FPR1, RGS2, SLC22A4, CYSTM1, ABTB1, SIRPB1, SORL1, MME, KIAA0319L, ACTN1, IL6R, SAMSN1, DAPK2, SLC31A2, FOS, TLR8, FRAT1, CEBPB, CXCR2, KLF9, SAP30, SYTL3, TM6SF1, MTARC1, BTNL8, ADGRE3, SIPA1L2, KLHL21, NIBAN1, MMP9, P2RY13, MXD1, FKBP5, SIGLEC5, ANKRD22, PYGL, RRAGD, G6PD, IL18RAP
